Paper: PMC7994202
Gene lists read by software from the paper's tables and supplementary files (Rummagene). Names were converted to human gene symbols, whatever the organism studied; row order is not kept.

Column: 41388_2021_1708_MOESM5_ESM.xlsx-Sheet1-top_10_in_miR200_H
Caption: reporter, we tested the possibility of using it to identify the upstream regulators of miR-**2**  Supplementary Table 2
Genes (10): F9, ZNF687, CHRNA2, EIF2D, LCN10, GNPDA1, BTBD9, PROS1, TRIB3, H6PD

Column: 41388_2021_1708_MOESM5_ESM.xlsx-Sheet1-top_10_in_miR200_L
Caption: reporter, we tested the possibility of using it to identify the upstream regulators of miR-**2**  Supplementary Table 2
Genes (9): PDLIM1, HTN1, HSD17B1, TMEM81, ZNF334, SAMD13, OR52L1, MED10, SLCO4A1

Column: 41388_2021_1708_MOESM4_ESM.xlsx-Suppl_Table_1A-Genes_Up_regulated_in_miR-200b_c_Low
Caption: overlap between the two distinct sorting experiments, see Supplementary Fig. 6A and Supplementary Table **1A, B**  Supplementary Table 1
Genes (46): DLX2, ADAM32, ACTA2, DNAH10, CXCL8, ADRA2C, AVIL, CDC14A, AURKC, ARID4A, DNAJC27, CLEC4A, CHRM4, APOE, DUSP8, CNEP1R1, C1orf162, CDKN2AIP, ABTB2, ANKAR, DZANK1, CLK4, CSRNP1, C3orf38, CDKN2B, CASS4, ARID4B, CCDC30, CYLD, ARRDC3, CCDC62, FLACC1, CFAP210, DRC1, DDR2, BHLHE41, DNAJB2, LIAT1, COQ10B, CLK1, CCDC13, CFAP43, CRY1, CPEB2, ARL14, ALOXE3

Column: 41388_2021_1708_MOESM4_ESM.xlsx-Suppl_Table_1A-Unnamed_1
Caption: overlap between the two distinct sorting experiments, see Supplementary Fig. 6A and Supplementary Table **1A, B**  Supplementary Table 1
Genes (42): ATOSA, FRS2, IL11, EID2, H4C5, LEKR1, LCA5L, IFIT2, TENT5B, LGALSL, KLLN, HCFC2, ITGAM, ZBED8L, LCA5, KDM4D, HDAC9, IQUB, GEM, EXOC8, IL31RA, KBTBD8, KIAA0825, LATS2, KRCC1, KLF10, ETS1, GPATCH2, ICA1L, GPR3, IL6R, ITGA1, JUN, H2BC5, TOGARAM1, FOXA1, EGR2, GNRH1, H2BC21, GATA3, IL23A, LAMB3

Column: 41388_2021_1708_MOESM4_ESM.xlsx-Suppl_Table_1A-Unnamed_2
Caption: overlap between the two distinct sorting experiments, see Supplementary Fig. 6A and Supplementary Table **1A, B**  Supplementary Table 1
Genes (40): MEX3B, RASGRF1, OVGP1, SAXO2, MGARP, LTBP2, LVRN, RBM24, MSH4, PLA2G4C, PYGM, NR4A3, LSMEM1, DRC3, MED26, PRDM11, MOK, MTTP, MAP3K8, MYPN, PDLIM2, N4BP2L1, PLA2G15, RELB, MAFF, CAVIN4, PARD6B, PRDM1, MBIP, PCF11, MXD1, RYBP, LTN1, PLK2, PIP5K1A, NPR3, MAGEB3, SAA2, PER2, RAET1L

Column: 41388_2021_1708_MOESM4_ESM.xlsx-Suppl_Table_1A-Unnamed_3
Caption: overlap between the two distinct sorting experiments, see Supplementary Fig. 6A and Supplementary Table **1A, B**  Supplementary Table 1
Genes (43): TYW1B, ZEB1, TFE3, SYNJ1, TRIM52, SELENOK, UBC, ZNF425, ZNF34, TMED6, TBX3, SNAPC1, ZNF250, ZBTB49, TNFAIP3, WDR47, SMAP1, ZNF211, TIGAR, ZKSCAN4, YAF2, VWCE, TAF7L, ZNF267, DNAI4, SIK1, TBC1D22B, ZNF333, THAP1, ZNF14, SMPD1, TEF, ZNF23, SNAI2, ZNF230, ZNF112, SBDS, ZEB2, SERPINE1, YOD1, UCP3, ZBTB6, TIGD4

Column: 41388_2021_1708_MOESM4_ESM.xlsx-Suppl_Table_1A-Unnamed_4
Caption: overlap between the two distinct sorting experiments, see Supplementary Fig. 6A and Supplementary Table **1A, B**  Supplementary Table 1
Genes (17): ZNF624, ZNF596, ZNF436, ZNF92, ZNF79, ZNF654, ZNF555, ZSWIM3, ZNF430, ZNF431, ZNF441, ZNF721, ZNF669, ZNF594, ZSCAN5A, ZNF821, ZNF554

Column: 41388_2021_1708_MOESM4_ESM.xlsx-Suppl_Table_1B-Genes_Down_regulated_in_miR-200b_c_Low
Caption: overlap between the two distinct sorting experiments, see Supplementary Fig. 6A and Supplementary Table **1A, B**  Supplementary Table 1
Genes (48): CCNF, RAPGEF5, POLR3K, GMPR, CDCA3, EHBP1L1, NEURL1B, ADAM19, LRRC45, MTERF4, MEGF6, MUC3A, CALHM2, LRP8, RCCD1, RNASET2, E2F2, CDK18, ADAMTS14, AKAP1, PAQR4, CTDSPL, CDC25B, EIF4EBP2, PPM1M, FGD3, KSR2, RMI2, PDE4A, NXN, DNMT3B, CA12, PRSS16, ID1, CSPG4, TEDC1, PTMA, MARCKSL1, ERG28, PACSIN3, INCENP, FOXRED2, IGF2, MYADM, OLFM2, RUMY2, MLPH, KCNQ2

Column: 41388_2021_1708_MOESM4_ESM.xlsx-Suppl_Table_1B-Unnamed_1
Caption: overlap between the two distinct sorting experiments, see Supplementary Fig. 6A and Supplementary Table **1A, B**  Supplementary Table 1
Genes (21): TUBB, SMPDL3B, TMEM171, TSPAN14, VASH1, SGSM1, SLC5A3, SPC25, UCP2, SDC3, THEM6, ST6GAL1, TP53I11, SLC29A3, TUBA1B, SLC29A2, TEAD2, SIX3, TUBB4A, TNS4, SLC29A1
